Gene lists read by software from the paper's tables and supplementary files (Rummagene). Names were converted to human gene symbols, whatever the organism studied; row order is not kept.

Genes (7): BAX BCL2 GAPDH ITGAV ITGB3 MT-CO2 VEGFA
Column: pone.0110434.pdf-0-Gene_mouse

Paper: PMC4201552
